Paper: PMC6207734
Source: Rummagene, which extracts columns of genes from supplementary tables. Genes are given as human symbols even where the study used another organism, and not in the table's order.

Column: 41598_2018_34502_MOESM2_ESM.xls-1_-_A-DEG-SYMBOL
Caption: 24 hours, 131 genes were differentially expressed in the GRM1-silenced cells (see Supplementary Data **S1**)  Dataset 1
Genes (108): AATF, ACSF2, ADAM8, ALDOC, ANTXR2, ANXA8, APCDD1L, ASS1, AUH, BCAS4, BNIP3L, BOP1, CA5B, CALU, CCL2, CD24, CEBPD, CENPQ, CH25H, CHRNB1, CIAO2B, CLDN11, COXFA4L3, CPE, CRIM1, CSF2, CXCL1, CXCL2, CXCL8, DDIT4, DENND2A, EEIG2, EFHD1, EFNB2, F2RL1, FADS1, FAM162A, FDFT1, FLII, FST, G0S2, GJB2, HES4, HIPK2, HLA-DQB1, HLA-DRB4, HMGCR, HMGCS1, HSPA1B, IDH1, IDI1, IFNAR1, IL6, INSIG1, IRAK1, IRF2BPL, ITPRIP, KYNU, LCN2, LGALS12, LIPG, LPIN1, LYPD6B, MALL, MAP3K8, MICA, MMUT, MSMO1, MYO10, NAA30, NCOA6, NDUFA13, NNMT, OGFR, PAK2, PDZK1IP1, PFKFB4, PLAAT3, PLEKHS1, PLOD2, PPP3R1, PPP4C, PRKCA, RAB17, RDH11, RGS4, RWDD2A, SAA1, SAA2, SAA4, SCD, SDC4, SERPINA3, SH2B3, SH3D19, SHISA2, SLC1A3, SPDEF, STAM, SURF6, TFF3, TGFBI, TMEM135, TMEM154, TMEM254, TNFRSF11B, TSPAN8, URB2
